Gene lists read by software from the paper's tables and supplementary files (Rummagene). Names were converted to human gene symbols, whatever the organism studied; row order is not kept.

Genes (6): AKT1, JUN, PPARG, PTGS2, ICAM1, TNF
Column: ECAM2022-7731402.nxml--Target
Caption: A (FNA), ginsenoside RH2 (GRH2), formononetin (FNN), and quercetin (QCN), respectively (Figure 8 and **Table 2**)  Results of molecular docking between active components of the GAD and potential targets of MPEKaempferol (A1)AKT1ICAM1JUNPPARGPTGS2TNF

Paper: PMC8941536
